Source: Rummagene, which extracts columns of genes from supplementary tables. Genes are given as human symbols even where the study used another organism, and not in the table's order.

Genes (90): ABCA13 ADGRV1 AHNAK2 AMER1 ANK2 ANK3 APC APOB ARID1A ATM BLTP1 BRAF CACNA1E CACNA1H COL12A1 COL6A3 CSMD1 CSMD2 CSMD3 DCHS2 DMD DNAH10 DNAH11 DNAH17 DNAH2 DNAH5 DNAH8 DNHD1 DST EYS FAT1 FAT2 FAT3 FAT4 FBN3 FBXW7 FCGBP FLG FMN2 FREM2 GLI3 HECW1 HMCN1 HYDIN KMT2B KMT2C KMT2D KRAS LRP1B LRP2 MACF1 MDN1 MUC16 MUC5B MXRA5 MYCBP2 NBEA NEB OBSCN PCDH15 PCDH17 PCDH9 PCLO PIK3CA PXDN ROBO2 RYR1 RYR2 RYR3 SACS SDK1 SMAD4 SOX9 SPTA1 SYNE1 SYNE2 TCF7L2 TENM1 TENM4 TP53 TTN UNC13C UNC80 USH2A VPS13B WDFY4 XIRP2 ZFHX4 ZNF469 ZNF536
Column: DataSheet_1.xlsx-S2-Gene_Mutated
Caption: note, these classifications were not associated with major clinical features (all P > 0.05; **Supplementary Table S1**)  Click here for additional data file

Genes (90): AEBP1 AGR3 APCDD1 APOE AREG ASCL2 ASPN ATOH1 AXIN2 B3GNT6 C3 CCDC80 CCL18 CCL21 CEL CKMT2 CLCA1 CLCA4 COL10A1 COL11A1 COL8A1 COL9A3 COMP CPNE7 CTSE CYP2W1 DCN DEFA5 DMBT1 DPEP1 DPT DUOX2 DUOXA2 EDAR EFEMP1 EREG FABP6 FAM3B FBLN1 FBLN2 FCGBP FFAR4 FGF19 FN1 FNDC1 GNG4 GPNMB GPR143 GREM1 HEPACAM2 IGLL5 ITLN1 KRT23 L1TD1 LCN2 MGP MMP2 MT3 MUC2 MUC4 NKD1 NOTUM OLFM4 PIGR PIPOX PLA2G12B POSTN POU5F1B PRAP1 PRELP QPRT RBP2 REG1A REG1B REG3A REG4 SDR16C5 SFRP2 SFRP4 SLC39A2 SPDEF SPINK4 SPP1 SULF1 TCN1 TFF1 THBS2 TNNC2 VSIG2 WNT11
Column: DataSheet_1.xlsx-S3-probe
Caption: note, these classifications were not associated with major clinical features (all P > 0.05; **Supplementary Table S1**)  Click here for additional data file

Genes (155): ACKR3 ACSL3 ADAMTS12 ADCY9 ADGRB1 ADH4 ADRA1A AGR2 ANKRD40CL ANKS4B ANO2 ANXA13 ARHGAP18 ARHGEF17 ATP13A4 ATP8A2 BAIAP3 BDH1 BTNL2 C11orf91 CABCOCO1 CALHM4 CARD11 CCNP CDC42EP4 CDH11 CDH13 CDH4 COMP COQ3 CPLX2 CRB3 CREB5 CYP1A1 DAGLA DCD DGUOK DNER DYRK2 EDARADD EGFLAM EHHADH ELFN1 EPHA3 EPHA4 ERBB2 ETS1 EXOC8 FADS6 FERMT2 FFAR2 FLVCR2 FZD6 GALNT2 GEMIN7 GJC1 GNG4 GNG7 GNS HNF4A HOXA3 HOXD3 HSD17B2 IDNK INSYN2B IYD KCNE4 KCNMB3 KLKB1 LCP1 LEAP2 LGALS8 LRCH1 LRP1 LRP1B LRRC2 LUM MCC MCF2L MELTF MS4A4A MTAP MYC MYO1F NBEA NCKAP5 NCOR2 NDUFA10 NKD1 NSUN7 OPCML OR52L1 OR8D2 PCCA PDCD6IP PDLIM5 PER2 PFKFB2 PGK2 PLBD1 PLEKHA7 PLEKHM3 PPP1R1B PPP2R3A PRELID3B PRKAG2 PRSS36 PRSS8 PRTN3 PTPRN2 RAB11FIP3 RARA RDH5 RIMS1 RNF150 RTKN RUNX1T1 SCG5 SELENBP1 SIM1 SKAP1 SLC16A7 SLC44A2 SMCO4 SNCA SPMIP5 SPTAN1 SSTR5 STAG1 STOX2 TAFA2 TAGLN TCIM TENM2 TENM4 TENT4B THADA TIMP2 TINAG TMEM176B TMEM252 TPD52L1 TPSD1 TRIM2 TSPYL4 TTC1 UCN3 UNC5A WDR49 XDH ZBTB38 ZEB2 ZNF282 ZNF385A ZNF827
Column: DataSheet_1.xlsx-S4-gene
Caption: note, these classifications were not associated with major clinical features (all P > 0.05; **Supplementary Table S1**)  Click here for additional data file

Genes (143): ABR ACP7 ACTC1 ADAM23 ADGRB3 ADRA1D ALX4 ANKRD34A ASCL1 ATP10A ATP2B2 ATP2B4 B4GALNT4 BHLHE22 BOC CDK5R2 CDYL CFAP91 CKM CNTFR CNTN5 COL12A1 COL2A1 COL7A1 COMP CPLX2 CRCT1 CREB5 CYB5R1 DNAJC6 DUSP5 EBF2 EFHD1 ELAVL2 EN2 ERC2 EVA1A FADS1 FAM78B FBLN5 FBXO17 FBXO27 FEZF1 FMN2 FOXI3 GNG4 GPR150 GREM1 GSX2 HIC1 HOXC4 HOXD11 HYCC1 IGF2BP1 KCNK13 KIF5C KIF6 KIRREL2 KLRG2 LHX2 LIN7A LRP2 LRRC71 MACROD1 MAF MAP1B MAPT MOCS1 MYEF2 MYLK NBEAL1 NEU1 NEUROG1 NGFR NKX2-3 NKX6-1 NPTXR NR3C1 NRXN1 NRXN3 NTM OBSL1 OPCML OTP PALM PCDH20 PCDHGA4 PCOLCE2 PDGFC PDGFRA PDLIM3 PHF21B PLPP4 POU3F2 PPP1R2 PPP2R2C PRDM13 PRR5 PTH1R RAB3C RGS17 RNF182 RPRM RPS6KA2 SCRT1 SERHL2 SFXN5 SHC4 SLC30A10 SLC30A3 SLITRK3 SMO SOX14 SP9 SRSF9 STC2 STMN3 SYT4 SYT5 TBX1 TBX2 TFAP2A TLX3 TMEM59L TRAM1L1 TTC7B TTC9B UCP1 VCAN VGLL3 VSTM2A VWCE WNT3 WRN XKR6 ZDHHC22 ZEB1 ZNF287 ZNF385B ZNF461 ZNF470 ZNF569 ZNF570
Column: DataSheet_1.xlsx-S5-gene
Caption: note, these classifications were not associated with major clinical features (all P > 0.05; **Supplementary Table S1**)  Click here for additional data file

Genes (936): A4GALT AASDHPPT AATF ABCC2 ABCC9 ABHD1 ABRAXAS1 ACKR3 ACP5 ACP7 ACR ACSF2 ACSL6 ACSM5 ACTA2 ACTC1 ADA2 ADAM11 ADAM33 ADAMTS1 ADAMTS14 ADAMTS18 ADAMTS5 ADAMTS7 ADAMTSL3 ADCY2 ADCY5 ADCYAP1 ADORA2A ADRA1D ADRM1 AFAP1L1 AGBL3 AGBL5 AGO2 AGO3 AKR1B1 ALDH1L2 ALK ALKBH8 AMMECR1L ANGEL1 ANGPT4 ANKK1 ANKRD13B ANKRD2 ANKRD33B ANKRD40 ANKRD6 ANO3 ANO6 AP3B2 APELA APLNR ARFGAP1 ARID5B ARK2C ARL14EP ARMC1 ARRB2 AS3MT ASPNAT ASTN1 ATCAY ATG9B ATM ATP10A ATP8B2 ATRAID ATXN7L2 B4GALT5 BABAM2 BACE1 BANF1 BBS9 BCAS3 BCAT1 BEND6 BEST1 BHLHE22 BICC1 BIRC7 BLOC1S3 BNC1 BOC BOD1 BOD1L1 BPGM BTRC C10orf143 C11orf68 C11orf96 C12orf60 C14orf132 C1orf105 C1orf216 C2orf76 C5AR1 C5AR2 CABCOCO1 CACNA1H CAD CADM2 CALCRL CALD1 CALU CAND2 CAPN10 CARTPT CATSPER1 CBL CCDC121 CCDC122 CCDC136 CCDC159 CCDC34 CCDC8 CCDC85B CCM2 CCN1 CCN5 CCND1 CCZ1B CD300E CD93 CDH11 CDH2 CDH23 CDH5 CDK12 CDK19 CDK5R2 CDK8 CELF4 CEP164 CERS1 CES1 CFAP74 CFAP90 CFAP97 CGREF1 CHST1 CHST10 CHST11 CHST3 CILP2 CIRSR CLCN6 CLDN11 CLDN15 CLEC11A CLEC2L CLGN CLIC4 CLIP3 CLIP4 CLMP CLSTN2 CLVS2 CMTM5 CNGA3 CNN1 CNNM1 CNNM2 CNTN4 COA5 COL18A1 COL21A1 COL22A1 COL24A1 COL25A1 COL3A1 COL5A1 COL5A2 COL6A1 COL6A2 COL6A3 COL8A2 COMP COPS8 CORIN CORO6 CPEB1 CPED1 CPT1C CPXM1 CPXM2 CPZ CREBRF CRIP2 CRLF1 CRMP1 CRTAP CRY2 CSPP1 CST6 CTHRC1 CTSH CUBN CUEDC2 CUL5 CUTC CWF19L2 CXCL12 CYGB CYP17A1 CYP27A1 CYP46A1 CYP7B1 CYREN CYS1 CYYR1 DAGLB DAZL DBX2 DCAF13 DCAKD DCHS2 DCSTAMP DDX10 DDX27 DENND2C DENND5A DGAT2 DHX34 DIO3 DIPK1B DLX5 DMRT3 DNAAF9 DNAJC24 DNM3 DPYSL5 DRAP1 DRC11 DRD2 DSG1 DYSF DZIP1L EBF1 EBF2 EBF3 EBF4 EEF1A2 EFEMP2 EFS EGFL7 EGR2 EHBP1 EHD3 EID1 EID3 EIF2B4 EIF5B ELAVL3 ELK3 ELMOD1 ELOVL4 EML1 EMX2 EN2 ENO4 ENOX1 EPC2 EPHA5 EPHA6 EPM2AIP1 EPSTI1 ERC2 ERCC6L2 ERP27 EVA1A EVC EVC2 EVL EXOC4 EXTL1 FADS1 FADS3 FADS6 FAM110D FAM13C FAM219A FAM228A FAM228B FAM50B FAM53A FANCF FAXC FBLN1 FBLN2 FBN1 FBXL2 FBXL20 FBXO17 FBXO2 FBXO27 FBXO41 FBXO44 FGF1 FGF5 FHOD3 FIBIN FKBP10 FKBP14 FLT4 FMN2 FMNL1 FNBP1 FNDC5 FOXC1 FOXC2 FOXF1 FOXN3 FOXQ1 FRMD6 FSTL5 FTH1 FXYD2 FXYD6 GABRD GALNT13 GALNT16 GALNT17 GAS2 GASK1A GATA3 GATA5 GATC GBX2 GCC1 GDF10 GDF7 GDPD5 GFPT2 GFRA3 GIGYF1 GIMAP1 GIMAP6 GIT1 GJC1 GLRB GLT8D2 GNAO1 GNG4 GNPDA2 GOSR2 GPN1 GPNMB GPR155 GPR17 GPR78 GPRC5B GPX7 GREB1L GREM1 GREM2 GRIA2 GRID1 GRID2IP GRM8 GTF3A GUCY1A2 GULP1 HABP4 HAND1 HAND2 HAP1 HDAC7 HDGFL3 HEY2 HHIPL1 HIC1 HIF3A HIGD1B HK3 HOGA1 HOMER3 HOXD10 HRC HS1BP3 HS3ST2 HSPA12A HSPA12B HSPBAP1 HTRA1 HTRA3 HVCN1 HYCC1 IFFO2 IFIT1 IGF1R IGF2BP1 IGFBP7 IGFL1 IGSF21 IKZF5 INA INPP4A INPP5F INSYN1 INTS15 IPO7 IQSEC1 IRAK4 IRF2BPL IRF5 ISM1 ITIH5 JHY KAZN KCNA1 KCNA2 KCNA5 KCNAB2 KCNB1 KCND2 KCNH2 KCNIP2 KCNJ8 KCNK12 KCNK13 KCNK3 KCNN3 KCTD8 KDR KIAA0408 KIAA0930 KIAA1586 KIAA1614 KIF1A KIF7 KIN KLHL10 KLHL7 KLRG2 KRABD1 LBH LCA5 LDB1 LDB3 LEF1 LIMS2 LIPA LONRF2 LOXHD1 LOXL1 LOXL3 LRAT LRIF1 LRP12 LRRC25 LRRC37A2 LRRC38 LRRC4 LRRC55 LRRC70 LRRC74A LSM8 LTBP2 LTO1 LUC7L3 LYRM4 LZTS2 M1AP MAB21L4 MAEL MAFG MALSU1 MAP1B MAP4K2 MAP6 MAP7D1 MAP9 MAPK4 MAPK8IP1 MAPK8IP2 MAPT MARCHF1 MARCO MARK4 MAU2 MBD5 MBLAC2 MCAM MCC MCMDC2 MEAF6 MED1 MED12L MED13 MEF2C MEN1 METTL24 MGP MITD1 MLC1 MMP17 MMP23B MOSPD3 MOV10L1 MPHOSPH10 MPPED2 MPV17 MRC1 MSANTD4 MTHFSD MTIF3 MTURN MYBPHL MYCT1 MYEF2 MYH10 MYLK MYO5A NACAD NAPSA NAT16 NAT9 NCAM1 NCDN NCS1 NDST3 NEDD4 NEFH NEGR1 NETO1 NFYB NGB NID1 NIN NKAIN4 NKPD1 NKX3-2 NMT1 NODAL NOL10 NOS1 NOS3 NOTCH1 NPAT NPFFR1 NPR3 NR3C1 NRF1 NRIP3 NRXN2 NT5C3B NTNG2 NTRK3 NUAK1 NUDT7 NUFIP2 NUMBL NUP42 OBI1 ODAD4 OGA OGDHL OGFRL1 OLFM2 OLFML3 OSTM1 OTOF OXT P2RX3 P2RY12 P3H4 PABPC1L PABPC4L PALD1 PAM PANX2 PAQR7 PBX1 PCBP3 PCDH10 PCGF1 PCOLCE PCOLCE2 PDCL3 PDGFC PDGFRA PDLIM3 PDLIM4 PDPN PDZD7 PEG3 PFN4 PHYHIP PHYHIPL PIP4K2A PIPOX PLA2G5 PLD3 PLD5 PLEKHA8 PLN PLOD3 PLPP4 PLPPR2 PLXDC1 PLXNA4 PM20D2 PNMA8A PNMA8B PNRC1 PODN POGLUT3 POLR1D POLR1G POU4F1 PPM1E PPP3CC PRCD PRDM2 PRICKLE1 PRIMA1 PRL PRND PRNP PROK1 PRR15 PRTG PSAP PSD PTF1A PTGIS PTK7 PTPRO PURB PXDC1 PYGM PYGO1 RAB11FIP2 RAB23 RAB31 RAB39A RAB3IL1 RAMP3 RAPGEF1 RASGRF1 RASGRP2 RASSF2 RASSF4 RBM26 RBP1 RBP2 RCN1 REEP2 RERG RFTN1 RGMA RGS17 RGS7BP RHCG RHOBTB1 RIC3 RIMS2 RIMS4 RMP64 RNF114 RNF146 RNF150 RNF180 RNF214 RNF217 RNF6 RORA RPIA RPL3L RPP40 RPRM RPS21 RRAGD RRP12 RSPO3 RSPO4 RSU1 RYR1 RYR3 S1PR5 SART1 SCN4B SCRG1 SCRN1 SCUBE2 SEC63 SEL1L2 SELE SELP SEMA4F SEMA5B SEPTIN3 SERPINE1 SERPINH1 SF3B2 SF3B6 SFXN5 SH3GL1 SH3GL3 SH3TC1 SHANK1 SHANK3 SHC4 SHE SHISA2 SHISA9 SHISAL2A SIGLEC1 SLC12A9 SLC18A3 SLC22A11 SLC22A12 SLC22A16 SLC22A17 SLC22A4 SLC25A32 SLC25A36 SLC30A2 SLC30A3 SLC35B4 SLC35F1 SLC35G2 SLC38A12 SLC4A1AP SLC5A6 SLC7A14 SLC8A3 SLC9A8 SLC9A9 SLCO3A1 SLFN11 SLFN12 SLIT1 SLIT2 SMIM17 SMO SMTNL2 SMYD5 SND1 SNED1 SOX4 SOX5 SOX7 SPATA2 SPECC1L SPHK1 SPMIP1 SPRED3 SPSB4 SRSF12 ST6GAL2 ST8SIA1 ST8SIA4 STAC2 STC2 STK32B STK33 STK4 STOX2 SUPT7L SUSD5 SV2B SYNC SYNDIG1L SYNE4 SYNM SYPL2 SYT3 SYT6 SYT7 TAC1 TACR1 TAF1B TAF3 TAFA5 TAOK1 TBC1D5 TBC1D9 TCF15 TCF23 TCF4 TCF7 TEX14 TFPI TGFBRAP1 THAP8 THBD THY1 TM6SF1 TM6SF2 TMEM121 TMEM140 TMEM150A TMEM176A TMEM179 TMEM200B TMEM216 TMEM240 TMEM26 TMEM43 TMEM59L TNPO3 TOGARAM1 TOMM34 TOMM7 TRAM1L1 TRAPPC9 TRIM39 TRIM9 TRPC1 TRPV2 TSGA10 TSKS TSPAN18 TSPAN2 TSPAN33 TSPAN9 TSSK6 TUB TXNDC9 TYROBP U2SURP UBFD1 UBN2 UBTD1 UBXN2A UNC50 UNC5B UPB1 USP12 USP44 UVRAG VAMP4 VAMP5 VASH1 VASH2 VCPIP1 VENTX VGLL3 VIM VIP VPS54 VWCE VWF WASF3 WBP1L WDCP WDPCP WDR43 WIPF1 WIPF3 WNT10A WNT16 WNT3 WNT6 WNT9B WT1 WWOX YPEL5 YTHDF1 YWHAB ZBTB49 ZCRB1 ZDHHC22 ZDHHC4 ZEB1 ZFP28 ZFP30 ZFP82 ZFR ZIK1 ZKSCAN7 ZMAT5 ZNF12 ZNF134 ZNF135 ZNF141 ZNF154 ZNF253 ZNF26 ZNF260 ZNF287 ZNF316 ZNF331 ZNF345 ZNF347 ZNF365 ZNF382 ZNF383 ZNF385B ZNF391 ZNF415 ZNF419 ZNF420 ZNF441 ZNF451 ZNF461 ZNF470 ZNF471 ZNF473 ZNF501 ZNF502 ZNF518B ZNF529 ZNF540 ZNF546 ZNF549 ZNF550 ZNF566 ZNF568 ZNF569 ZNF570 ZNF571 ZNF582 ZNF583 ZNF585A ZNF585B ZNF595 ZNF660 ZNF665 ZNF667 ZNF671 ZNF677 ZNF682 ZNF71 ZNF790 ZNF793 ZNF800 ZNF813 ZNF829 ZNF835 ZNF853 ZNFX1 ZSCAN18
Column: DataSheet_1.xlsx-S10-GeneID
Caption: note, these classifications were not associated with major clinical features (all P > 0.05; **Supplementary Table S1**)  Click here for additional data file

Genes (934): A4GALT AASDHPPT AATF ABCC2 ABCC9 ABHD1 ABRAXAS1 ACKR3 ACP5 ACP7 ACR ACSF2 ACSL6 ACSM5 ACTA2 ACTC1 ADA2 ADAM11 ADAM33 ADAMTS1 ADAMTS14 ADAMTS18 ADAMTS5 ADAMTS7 ADAMTSL3 ADCY2 ADCY5 ADCYAP1 ADORA2A ADRA1D ADRM1 AFAP1L1 AGBL3 AGBL5 AGO2 AGO3 AKR1B1 ALDH1L2 ALK ALKBH8 AMMECR1L ANGEL1 ANGPT4 ANKK1 ANKRD13B ANKRD2 ANKRD33B ANKRD40 ANKRD6 ANO3 ANO6 AP3B2 APELA APLNR ARFGAP1 ARID5B ARK2C ARL14EP ARMC1 ARRB2 AS3MT ASPNAT ASTN1 ATCAY ATG9B ATM ATP10A ATP8B2 ATRAID ATXN7L2 B4GALT5 BABAM2 BACE1 BANF1 BBS9 BCAS3 BCAT1 BEND6 BEST1 BHLHE22 BICC1 BIRC7 BLOC1S3 BNC1 BOC BOD1 BOD1L1 BPGM BTRC C10orf143 C11orf68 C11orf96 C12orf60 C14orf132 C1orf105 C1orf216 C2orf76 C5AR1 C5AR2 CABCOCO1 CACNA1H CAD CADM2 CALCRL CALD1 CALU CAND2 CAPN10 CARTPT CATSPER1 CBL CCDC121 CCDC122 CCDC136 CCDC159 CCDC34 CCDC8 CCDC85B CCM2 CCN1 CCN5 CCND1 CCZ1B CD300E CD93 CDH11 CDH2 CDH23 CDH5 CDK12 CDK19 CDK5R2 CDK8 CELF4 CEP164 CERS1 CES1 CFAP74 CFAP90 CFAP97 CGREF1 CHN2 CHST1 CHST10 CHST11 CHST3 CILP2 CIRSR CLCN6 CLDN11 CLDN15 CLEC11A CLEC2L CLGN CLIC4 CLIP3 CLIP4 CLMP CLSTN2 CLVS2 CMTM5 CNGA3 CNN1 CNNM1 CNNM2 CNTN4 COA5 COL18A1 COL21A1 COL22A1 COL24A1 COL25A1 COL3A1 COL5A1 COL5A2 COL6A1 COL6A2 COL6A3 COL8A2 COMP COPS8 CORIN CORO6 CPEB1 CPED1 CPT1C CPXM1 CPXM2 CPZ CREBRF CRIP2 CRLF1 CRMP1 CRTAP CRY2 CSPP1 CST6 CTHRC1 CTSH CUBN CUEDC2 CUL5 CUTC CWF19L2 CXCL12 CYGB CYP17A1 CYP27A1 CYP46A1 CYP7B1 CYREN CYS1 CYYR1 DAGLB DAZL DBX2 DCAF13 DCAKD DCHS2 DCSTAMP DDX10 DDX27 DENND2C DENND5A DGAT2 DHX34 DIO3 DIPK1B DLX5 DMRT3 DNAAF9 DNAJC24 DNM3 DPYSL5 DRAP1 DRC11 DRD2 DSG1 DYSF DZIP1L EBF1 EBF2 EBF3 EBF4 EEF1A2 EFEMP2 EFS EGFL7 EGR2 EHBP1 EHD3 EID1 EID3 EIF2B4 EIF5B ELAVL3 ELK3 ELMOD1 ELOVL4 EML1 EMX2 EN2 ENO4 ENOX1 EPC2 EPHA5 EPHA6 EPM2AIP1 EPSTI1 ERC2 ERCC6L2 ERP27 EVA1A EVC EVC2 EVL EXOC4 EXTL1 FADS1 FADS3 FAM110D FAM13C FAM219A FAM228A FAM228B FAM50B FAM53A FANCF FAXC FBLN1 FBLN2 FBN1 FBXL2 FBXL20 FBXO17 FBXO2 FBXO27 FBXO41 FBXO44 FGF1 FGF5 FHOD3 FIBIN FKBP10 FKBP14 FLT4 FMN2 FMNL1 FNBP1 FNDC5 FOXC1 FOXC2 FOXF1 FOXN3 FOXQ1 FRMD6 FSTL5 FTH1 FXYD2 FXYD6 GABRD GALNT13 GALNT16 GALNT17 GAS2 GASK1A GATA3 GATA5 GATC GBX2 GCC1 GDF10 GDF7 GDPD5 GFPT2 GFRA3 GIGYF1 GIMAP1 GIMAP6 GIT1 GJC1 GLRB GLT8D2 GNAO1 GNG4 GNPDA2 GOSR2 GPN1 GPNMB GPR155 GPR17 GPR78 GPRC5B GPX7 GREB1L GREM1 GREM2 GRIA2 GRID1 GRID2IP GRM8 GTF3A GUCY1A2 GULP1 HABP4 HAND1 HAND2 HAP1 HDAC7 HDGFL3 HEY2 HHIPL1 HIC1 HIF3A HIGD1B HK3 HOGA1 HOMER3 HOXD10 HRC HS1BP3 HS3ST2 HSPA12A HSPA12B HSPBAP1 HTRA1 HTRA3 HVCN1 HYCC1 IFFO2 IFIT1 IGF1R IGF2BP1 IGFBP7 IGFL1 IGSF21 IKZF5 INA INPP4A INPP5F INSYN1 INTS15 IPO7 IQSEC1 IRAK4 IRF2BPL IRF5 ISM1 ITIH5 JHY KAZN KCNA1 KCNA2 KCNA5 KCNAB2 KCNB1 KCND2 KCNH2 KCNIP2 KCNJ8 KCNK12 KCNK13 KCNK3 KCNN3 KCTD8 KDR KIAA0408 KIAA0930 KIAA1586 KIAA1614 KIF1A KIF7 KIN KLHL10 KLHL7 KLRG2 KRABD1 LBH LCA5 LDB1 LDB3 LEF1 LIMS2 LIPA LONRF2 LOXHD1 LOXL1 LOXL3 LRAT LRIF1 LRP12 LRRC25 LRRC37A2 LRRC38 LRRC4 LRRC55 LRRC70 LRRC74A LSM8 LTBP2 LTO1 LUC7L3 LYRM4 LZTS2 M1AP MAB21L4 MAEL MAFG MALSU1 MAP1B MAP4K2 MAP6 MAP7D1 MAP9 MAPK4 MAPK8IP1 MAPK8IP2 MAPT MARCO MARK4 MAU2 MBD5 MBLAC2 MCC MCMDC2 MEAF6 MED1 MED12L MED13 MEF2C MEN1 METTL24 MGP MITD1 MLC1 MMP17 MMP23B MOSPD3 MOV10L1 MPHOSPH10 MPPED2 MPV17 MRC1 MSANTD4 MTHFSD MTIF3 MTURN MYBPHL MYCT1 MYEF2 MYH10 MYLK MYO5A NACAD NAPSA NAT16 NAT9 NCAM1 NCDN NCS1 NDST3 NEDD4 NEFH NEGR1 NETO1 NFYB NGB NID1 NIN NKAIN4 NKPD1 NKX3-2 NMT1 NODAL NOL10 NOS1 NOS3 NOTCH1 NPAT NPFFR1 NPR3 NR3C1 NRF1 NRIP3 NRXN2 NT5C3B NTNG2 NTRK3 NUAK1 NUDT7 NUFIP2 NUMBL NUP42 OBI1 ODAD4 OGA OGDHL OGFRL1 OLFM2 OLFML3 OSTM1 OTOF OXT P2RX3 P2RY12 P3H4 PABPC1L PABPC4L PALD1 PAM PANX2 PAQR7 PBX1 PCBP3 PCDH10 PCGF1 PCOLCE PCOLCE2 PDCL3 PDGFC PDGFRA PDLIM3 PDLIM4 PDPN PDZD7 PEG3 PFN4 PHYHIP PHYHIPL PIP4K2A PIPOX PLA2G5 PLD3 PLD5 PLEKHA8 PLN PLOD3 PLPP4 PLPPR2 PLXDC1 PLXNA4 PM20D2 PMS2 PNMA8A PNMA8B PNRC1 PODN POGLUT3 POLR1D POLR1G POU4F1 PPM1E PPP3CC PRCD PRDM2 PRICKLE1 PRIMA1 PRL PRND PRNP PROK1 PRR15 PRTG PSAP PSD PTF1A PTGIS PTK7 PTPRO PURB PXDC1 PYGM PYGO1 RAB11FIP2 RAB23 RAB31 RAB39A RAB3IL1 RAMP3 RAPGEF1 RASGRF1 RASGRP2 RASSF2 RASSF4 RBM26 RBP1 RBP2 RCN1 REEP2 RERG RFTN1 RGMA RGS17 RGS7BP RHCG RHOBTB1 RIC3 RIMS2 RIMS4 RMP64 RNF114 RNF146 RNF150 RNF180 RNF214 RNF217 RNF6 RORA RPIA RPL3L RPP40 RPRM RPS21 RRAGD RRP12 RSPO3 RSPO4 RSU1 RYR1 RYR3 S1PR5 SART1 SCN4B SCRG1 SCRN1 SCUBE2 SEC63 SEL1L2 SELE SELP SEMA4F SEMA5B SERPINE1 SERPINH1 SF3B2 SF3B6 SFXN5 SH3GL1 SH3GL3 SH3TC1 SHANK1 SHANK3 SHC4 SHE SHISA2 SHISA9 SHISAL2A SIGLEC1 SLC12A9 SLC18A3 SLC22A11 SLC22A12 SLC22A16 SLC22A17 SLC22A4 SLC25A32 SLC25A36 SLC30A2 SLC30A3 SLC35B4 SLC35F1 SLC35G2 SLC38A12 SLC4A1AP SLC5A6 SLC7A14 SLC8A3 SLC9A8 SLC9A9 SLCO3A1 SLFN11 SLFN12 SLIT1 SLIT2 SMIM17 SMO SMTNL2 SMYD5 SND1 SNED1 SOX4 SOX5 SOX7 SPATA2 SPECC1L SPHK1 SPMIP1 SPRED3 SPSB4 SRSF12 ST6GAL2 ST8SIA1 ST8SIA4 STAC2 STC2 STK32B STK33 STK4 STOX2 SUPT7L SUSD5 SV2B SYNC SYNDIG1L SYNE4 SYNM SYPL2 SYT3 SYT6 SYT7 TAC1 TACR1 TAF1B TAF3 TAFA5 TAOK1 TBC1D5 TBC1D9 TCF15 TCF23 TCF4 TCF7 TEX14 TFPI TGFBRAP1 THAP8 THBD THY1 TM6SF1 TM6SF2 TMEM121 TMEM140 TMEM150A TMEM176A TMEM179 TMEM200B TMEM216 TMEM240 TMEM26 TMEM43 TMEM59L TNPO3 TOGARAM1 TOMM34 TOMM7 TRAM1L1 TRAPPC9 TRIM39 TRIM9 TRPC1 TRPV2 TSGA10 TSKS TSPAN18 TSPAN2 TSPAN33 TSPAN9 TSSK6 TUB TXNDC9 TYROBP U2SURP UBFD1 UBN2 UBTD1 UBXN2A UNC50 UNC5B UPB1 USP12 USP44 UVRAG VAMP4 VAMP5 VASH1 VASH2 VCPIP1 VENTX VGLL3 VIM VIP VPS54 VWCE VWF WASF3 WBP1L WDCP WDPCP WDR43 WIPF1 WIPF3 WNT10A WNT16 WNT3 WNT6 WNT9B WT1 WWOX YPEL5 YTHDF1 YWHAB ZBTB49 ZCRB1 ZDHHC22 ZDHHC4 ZEB1 ZFP28 ZFP30 ZFP82 ZFR ZIK1 ZKSCAN7 ZMAT5 ZNF12 ZNF134 ZNF135 ZNF141 ZNF154 ZNF253 ZNF26 ZNF260 ZNF287 ZNF316 ZNF331 ZNF345 ZNF347 ZNF365 ZNF382 ZNF383 ZNF385B ZNF391 ZNF415 ZNF419 ZNF420 ZNF441 ZNF451 ZNF461 ZNF470 ZNF471 ZNF473 ZNF501 ZNF502 ZNF518B ZNF529 ZNF540 ZNF546 ZNF549 ZNF550 ZNF566 ZNF568 ZNF569 ZNF570 ZNF571 ZNF582 ZNF583 ZNF585A ZNF585B ZNF595 ZNF660 ZNF665 ZNF667 ZNF671 ZNF677 ZNF682 ZNF71 ZNF790 ZNF793 ZNF800 ZNF813 ZNF829 ZNF835 ZNF853 ZNFX1 ZSCAN18
Column: DataSheet_1.xlsx-S10-Symbol
Caption: note, these classifications were not associated with major clinical features (all P > 0.05; **Supplementary Table S1**)  Click here for additional data file

Paper: PMC9492852
